Paper: PMC11790938
Source: Rummagene, which extracts columns of genes from supplementary tables. Genes are given as human symbols even where the study used another organism, and not in the table's order.

Column: 41467_2025_56637_MOESM8_ESM.xlsx-Figure_S19-Gene
Genes (18): CCL2, CCL22, CD163, CD80, CD86, CXCL10, FN1, HLA-DRA, IL10, IL12A, IL1B, IL23A, IL6, MMP9, MRC1, NOS2, TLR1, TNF
